Paper: PMC4924725
Source: Rummagene, which extracts columns of genes from supplementary tables. Genes are given as human symbols even where the study used another organism, and not in the table's order.

Column: oncotarget-07-14415-s002.docx-0-Symbol
Caption: with FO (“favorable outcome signature”, or FOS) across three different studies (Figure 1B and **Supplementary Table S1**)
Genes (228): RASGRP1, CXCL13, CRTAM, GZMA, BICRAL, PSMB9, LRRK1, CTSW, PRKCH, EVI2B, ZC3H15, LAP3, INPP4A, CORO1A, PTPRCAP, SELP, CCL4, RPS6KB1, SIRPG, FILIP1L, SCYL3, CD40, PSMB10, DEF6, PTPRC, HLA-DOA, KDM8, RBBP6, CXCR6, SELPLG, SEPTIN6, ARID5A, GZMH, CD3G, NAP1L3, HLA-DPB1, SIDT2, PPP1R16B, TOX4, CYTIP, TRANK1, DUSP2, CLEC7A, CD38, VAV1, CD7, LTA4H, PSME1, DGLUCY, PIM1, ALDH2, HLA-DOB, GZMK, GMFG, MBNL1, BLTP1, CD3E, TNFSF10, GGNBP2, C1orf54, BTAF1, PLAAT4, ZBTB32, PRKCB, CYTH1, IL15RA, C9orf78, SH2D1A, NBEAL2, TNFRSF17, LILRB2, ALOX5, TLR7, AKTIP, SQOR, NANS, RPL36AL, DERL1, FNBP1, LY86, SPIB, ZNF32, CD19, RNASE6, PSD4, PSTPIP1, TRIM38, PTPN2, HLA-DPA1, PHKB, FLI1, CXCR3, STAP1, NFKB1, ARMH3, PTPN6, SEL1L3, MGA, CD52, TFEB, CD2, CD8A, MYCBP2, TCF4, GPR18, MAFB, CYTH4, AKR1A1, IRF8, STX11, NFX1, LRP10, LAG3, CD47, NKG7, TAP2, IL2RG, IL32, HLA-DQB1, MIA2, WASHC3, ANXA7, SMCO4, CCDC28A, IGSF6, KCNQ1, DDX24, GAPVD1, RPL19, CCR6, PVRIG, CLEC2D, GIMAP4, CD8B, ARAP2, PSTPIP2, LAX1, CFH, KLRD1, FCHSD2, IL21R, FAM117A, DOCK2, HLA-DRB1, PNOC, BLNK, CCNL1, PLA2G2D, TAF7, CD27, DAZAP2, MST1, RNF113A, CCL5, TBC1D2B, SUSD6, OGT, POU2AF1, GIMAP5, CD247, HCLS1, CLIP1, LAMP3, TENT5C, ZHX2, ZBED2, CCND2, IL7, ERAP2, CRIP1, TNFRSF9, PTGER4, MZB1, CXCR4, GCH1, ADA2, PSMC5, ZSCAN16, KLRK1, CXCL9, STAT1, EVL, CYFIP1, LCK, ACSL5, ISCU, PIAS1, IL2RB, STAR, CYFIP2, LY75, SPOCK2, HLA-DMA, FYB1, TNFSF13, UIMC1, BATF, ELP1, SLC46A3, GDI2, HLA-DRA, NAIP, RHOF, CD72, CD3D, ACAP1, FASLG, SLC27A2, CD74, MAP4K1, TUBD1, LSP1, CD48, TSPAN2, ATP2A3, BLOC1S1, SP140, UBE2B, IRF1, TNFRSF1B, SKAP1, IL10RA, TRAFD1, BTK, ETF1, LCP2, ARHGAP25, BTG2
